Paper: PMC9894516
Gene lists read by software from the paper's tables and supplementary files (Rummagene). Names were converted to human gene symbols, whatever the organism studied; row order is not kept.

Column: 10389_2023_Article_1838.nxml--Study
Caption: two main categories of data specifications and dashboard characteristics, organized in Tables 3 and **4**  Characteristics of reviewed COVID-19 dashboardsWebS1S2S3S4S5S6S7S8S9S10S11S12S13S14S15S16S17S18S19S20S21S22S23S24S25S26
Genes (14): PSMD1 RPS13 RPS15 RPS16 RPS17 RPS18 RPS19 RPS20 RPS21 RPS23 RPS24 RPS25 RPS26 RPS5
